Paper: PMC11526565
Gene lists read by software from the paper's tables and supplementary files (Rummagene). Names were converted to human gene symbols, whatever the organism studied; row order is not kept.

Column: 13073_2024_1400_MOESM1_ESM.xlsx-TableS4-Unnamed_2
Genes (39): AGAP2, AK5, ANKS1B, APBA2, ATP8A2, BAALC, BEND6, C4orf50, CAMK4, CHL1, CHN1, CNKSR2, CTNND2, DLGAP1, GABRA5, GABRB2, GPM6A, GPR137C, GRIN2B, KCNH8, KCNJ10, KIF5C, MGAT5B, MLC1, MTURN, OLFM3, POLR2F, RALYL, RAPGEF4, RIMBP2, RIMS1, RTN1, SEZ6L, SLC4A10, SV2B, SYN2, SYT1, ZNF365, ZNF804A

Column: 13073_2024_1400_MOESM1_ESM.xlsx-TableS8-Unnamed_1
Genes (20): ANKIB1, CCNYL1, DYNC1LI2, EMB, ERC1, HMBOX1, HOOK3, MRPL30, NFATC2, PATL1, PCCA, PKD2, POLR2A, RAB2A, SNX13, TBC1D22A, UBE2Q2, UBXN7, ZC3H13, ZFX

Column: 13073_2024_1400_MOESM1_ESM.xlsx-TableS11-Table_S11_Primers_and_RNA_sequences_used_in_this_study
Genes (11): ACVR2A, GAPVD1, GRHPR, MYO9B, NFATC2, PCMTD1, RELL1, SMARCA5, TBC1D22A, UBXN7, YBX1
